Paper: PMC2740728
Source: Rummagene, which extracts columns of genes from supplementary tables. Genes are given as human symbols even where the study used another organism, and not in the table's order.

Column: v1.xml-Table_1-Protein
Genes (5): ING1, ING2, ING3, ING4, ING5

Column: v1.xml-Table_2-Protein
Genes (5): AIRE, BPTF, PHF21A, RAG2, TAF3
